Paper: PMC13712083
Source: Rummagene, which extracts columns of genes from supplementary tables. Genes are given as human symbols even where the study used another organism, and not in the table's order.

Column: v1.xml-Table_3-Gene_Symbol
Genes (23): ABCG2 AKR1B1 ALOX15 ALOX5 CA12 CA13 CA7 CA9 DNM1 DRD1 DRD2 ERN1 ESR1 ESR2 HSD17B1 HSD17B2 MAOA NOS2 PDE3A PDGFRA TUBA1A TUBB2B XDH
